Source: Rummagene, which extracts columns of genes from supplementary tables. Genes are given as human symbols even where the study used another organism, and not in the table's order.

Genes (12): FADS6, NAP1L3, MADCAM1, USH1G, CUX2, FICD, MAGEB16, ZSWIM6, ATXN3, HEPH, FGD6, NDUFAF8
Column: EMMM-15-e16491-s006.docx-0-Gene
Caption: was carried out. The two shared 13 rare homozygous or hemizygous coding variants (Table **EV1**)  Table EV1  Click here for additional data file

Paper: PMC9994480
